Paper: PMC10750269
Source: Rummagene, which extracts columns of genes from supplementary tables. Genes are given as human symbols even where the study used another organism, and not in the table's order.

Column: NIHMS1948211-supplement-8.xlsx-SuppTable5-Gene
Caption: differentially enriched TF motifs (Log2FC > 0.2, FDR < 0.1, Figures 3C and S8B; **Table S5**)
Genes (358): ERG, DUX4, HESX1, POU2F1, ZNF263, ZNF354C, ISL2, MEIS2, EN2, PPARG, E2F4, MLX, EHF, ESR1, MSX2, NFATC2, POU3F1, CDX1, TFEC, ZEB1, BARHL2, USF2, FOXO4, REST, E2F7, TGIF1, MEF2B, TBX4, IRF8, FOXD1, GSX1, HINFP, POU6F2, GCM1, VENTX, ATF7, TFE3, GSX2, ZBTB33, BHLHE23, DLX6, ONECUT2, HSF2, FOS, NR4A2, CREB3L1, HSF1, SOX10, RAX, HOXB13, PROP1, GATA5, LMX1A, HOXC12, TBX20, ELF1, HIC2, FOXL1, TCF7L2, LEF1, SREBF1, JUNB, ZNF143, E2F6, SCRT1, HOXD13, GBX2, E2F3, HEY2, E2F1, FOXD2, MYBL2, ELF3, SRF, FIGLA, INSM1, TEAD3, ZNF410, TP63, TBX15, NHLH1, RHOXF1, PDX1, RXRB, POU4F3, LHX2, SPIC, TBX1, THAP1, MSX1, ZIC1, HOXC13, POU1F1, FOXH1, PBX1, ERF, SRY, CEBPD, ZIC3, SOX4, HNF1A, GSC, PKNOX2, GLIS2, VSX1, BHLHE40, MAFG, RUNX2, PAX9, FOXP1, RXRG, RUNX3, CUX2, KLF13, DBP, LHX9, FOXG1, PRDM1, TEF, POU3F4, CEBPA, STAT1, HOXB2, ONECUT1, POU4F2, PRRX1, MYBL1, LBX2, CENPB, POU5F1B, ETV2, OLIG1, TP53, TFAP2A, MLXIPL, ZBTB18, CEBPE, TFAP4, GATA3, EVX2, XBP1, MTF1, GRHL1, RFX5, SREBF2, EGR3, ELK1, HNF1B, POU6F1, TBX21, ATF4, PAX5, TGIF2, CLOCK, SP1, NFATC3, ETV4, FEV, CREB3, MAFK, IRF7, FOXP3, ESX1, NRL, SP8, STAT3, PROX1, GMEB2, ETV6, HOXA5, BCL6B, EVX1, TBX2, MNT, ZBED1, IRF2, ID4, NEUROG2, KLF16, HSF4, NKX2-3, SCRT2, NFIL3, TEAD4, YY2, ESRRB, NRF1, RARA, ELF5, ETV5, E2F2, NFKB1, NKX6-1, OTX2, TBX19, BHLHE22, MSC, KLF14, NR2F1, FOSL1, NEUROD2, FOXC2, TBR1, PKNOX1, ZNF740, SOX8, NFYB, PLAG1, NKX6-2, MNX1, RREB1, RFX3, TFAP2B, VSX2, ETV3, FOXI1, NFYA, GBX1, MZF1, CTCF, GCM2, EGR1, LHX6, MIXL1, ELF4, BATF3, EBF1, SHOX, TFEB, ONECUT3, OLIG3, NFIC, HOXC10, MEOX2, NFIA, BSX, RFX2, HNF4G, ZIC4, HOXD11, HOXC11, SPI1, NFKB2, GATA2, MEF2C, FLI1, SOX21, LBX1, SNAI2, EGR2, LMX1B, PHOX2A, NFIX, SP4, REL, E2F8, GLI2, NKX3-2, RFX4, PAX1, RELA, POU2F2, CEBPG, HES7, HLF, ISX, MEF2D, HOXA13, ELK4, HMBOX1, MEOX1, BHLHE41, EMX1, ETV1, MEF2A, HOXD12, EOMES, SOX9, ZBTB7A, NR2C2, HEY1, VAX1, CREB1, POU3F3, SP3, IRF1, ZBTB7B, KLF5, FOXO3, FOXC1, OTX1, TCF3, TCF4, POU4F1, USF1, TFAP2C, HES5, NR3C2, EMX2, VAX2, PAX7, ALX3, HOXB3, FOXF2, DMRT3, MAX, CEBPB, MGA, MYF6, FOSL2, FOXB1, EN1, ZBTB7C, PITX3, NFE2, FOXP2, MEIS1, RORA, ESR2, BARX1, OLIG2, TFCP2, TBXT, PAX3, NR3C1, MAFF, CUX1, CDX2, HOXA10, TEAD1, PAX4, GLIS1, JUND, TBX5, NOTO, GSC2, SMAD3, TP73, SP2, SPDEF, JDP2, DUXA, HOXA2, ELK3, EGR4, IRF9, FOXO6, NKX2-8, FOXA1, GLIS3, JUN, POU3F2, RAX2, SPIB, YY1, ETS1, MEIS3, UNCX

Column: NIHMS1948211-supplement-2.xlsx-C39-Gene
Caption: in enrichment along a fitted tree axis (p < 0.05, Figures 5B and 5C; **Table S8**)
Genes (12): EGR3, MEOX1, EGR4, LHX2, CEBPD, ESX1, CREB1, ATF7, EMX2, KLF14, PAX4, YY2

Column: NIHMS1948211-supplement-2.xlsx-H70-Gene
Caption: in enrichment along a fitted tree axis (p < 0.05, Figures 5B and 5C; **Table S8**)
Genes (93): FOSL2, TEF, CEBPB, EHF, OLIG2, TEAD1, ETV3, PHOX2A, RREB1, BHLHE23, LBX1, ETV1, ELF3, MIXL1, NEUROD2, PRRX1, HOXB3, HOXA2, TEAD3, IRF9, NFIL3, PRDM1, MAFG, FEV, ETV4, SPDEF, ELK4, ATF7, GSX1, IRF1, JDP2, PAX4, OLIG1, RAX2, ELK3, CEBPG, HOXB2, LHX9, CEBPD, MEOX1, SREBF2, DBP, ELF4, OLIG3, IRF2, EMX2, IRF8, ERF, JUND, MSC, ELF5, ATF4, ETV2, CTCF, GSX2, RUNX2, FLI1, CEBPE, NEUROG2, ELF1, TEAD4, ETV6, SPI1, SHOX, MAFK, JUNB, LHX2, SPIC, HLF, NKX6-1, EVX1, IRF7, NOTO, ESX1, MAFF, NHLH1, ELK1, ERG, LMX1A, FOS, ETV5, ETS1, DUXA, FOSL1, NKX6-2, POU6F1, EMX1, BHLHE22, NFE2, ISX, SREBF1, LHX6, DLX6

Column: NIHMS1948211-supplement-2.xlsx-1HT1-Gene
Caption: in enrichment along a fitted tree axis (p < 0.05, Figures 5B and 5C; **Table S8**)
Genes (17): ETV2, DLX6, ELK1, ETV4, ETV5, ETS1, ELF4, ELK4, ETV3, ELF1, ERG, ERF, FEV, ELK3, ETV6, ETV1, FLI1

Column: NIHMS1948211-supplement-2.xlsx-2HT1-Gene
Caption: in enrichment along a fitted tree axis (p < 0.05, Figures 5B and 5C; **Table S8**)
Genes (26): MEOX1, HOXB2, NKX6-2, MIXL1, ALX3, PRRX1, NOTO, MEOX2, GSX2, LHX6, RAX2, PAX4, DLX6, PAX3, GSX1, LBX2, EMX1, SHOX, EMX2, LMX1A, LHX2, RAX, LBX1, ISX, NKX6-1, LHX9

Column: NIHMS1948211-supplement-2.xlsx-4HT1-Gene
Caption: in enrichment along a fitted tree axis (p < 0.05, Figures 5B and 5C; **Table S8**)
Genes (5): VSX1, ONECUT3, SP4, ONECUT2, VSX2

Column: NIHMS1948211-supplement-7.xlsx-SuppTable4-Gene
Caption: as HNF4G in malignant cells and IRF4 in B cells (Figures S4C and S4D; **Table S4**)
Genes (384): VSX1, IRF5, TCF3, KLF14, NR4A1, MAFG, HEY1, TBX19, NFKB1, HNF1A, MEOX1, TBX20, TFAP2C, RBPJ, MYBL2, GATA6, SOX15, TEAD2, HLF, YY1, BARHL2, MNX1, NFYB, VDR, BSX, TBX21, TBX4, PBX1, RFX5, ZIC1, E2F3, PITX3, TBX15, HOXD13, POU6F1, RELA, TGIF1, FOSL2, TFE3, POU1F1, HINFP, EMX2, REL, MEF2D, NFYA, EGR1, ETV4, POU3F1, FIGLA, VENTX, ZNF263, E2F2, NR1H4, BHLHE41, GATA5, MGA, RORB, TCF7L1, CREB3L1, NR2C2, TEF, SOX21, STAT3, FOXP1, CDX2, CEBPB, CEBPA, TBXT, POU5F1, RUNX3, PBX2, RHOXF1, ETS1, NR3C2, ELF5, HSF4, SCRT1, PLAG1, DLX6, KLF16, DUXA, IRF9, JUN, GLIS3, MEIS1, SIX2, ZSCAN4, USF2, MYCN, TWIST1, SP1, SOX4, SOX8, MNT, HOXC11, ESR1, MXI1, RAX, FOXK2, ASCL1, CLOCK, MSX1, CREB1, ZNF354C, UNCX, FOXC1, BHLHE22, E2F8, THAP1, SOX9, SHOX, SNAI2, ALX3, CUX2, ELF3, TBX1, CEBPD, RXRG, RORA, POU3F2, POU4F3, RAX2, CEBPG, HOXC10, FOXI1, HOXA10, VAX2, SCRT2, REST, SOX13, HNF1B, ZBTB7C, ZNF384, ESR2, TFAP4, POU4F1, PBX3, ZNF282, FLI1, CDX1, TBR1, EVX2, BHLHE40, GBX2, RARA, NR4A2, FOXA1, RFX4, OTX1, E2F6, SPDEF, HOXB2, IRF1, GSC, ZBTB7A, GBX1, PAX6, NR2F2, HIC2, RFX2, FOXP3, EHF, NFIL3, FOXH1, TFEC, HOXA13, FOXC2, TBX5, MSX2, POU2F1, LHX9, RELB, HOXD12, MAFK, RFX3, SOX10, ISX, NRF1, NEUROG2, IRF3, E2F7, ONECUT3, INSM1, ONECUT2, MEIS2, GRHL2, RUNX2, MEF2C, EOMES, HOXC13, ETV2, TCF7L2, SPI1, GSX2, KLF5, JDP2, FOXD2, XBP1, FOS, FOXL1, SIX1, NOTO, BACH2, MYC, ZBTB7B, SRY, SREBF2, HOXA2, KLF9, PKNOX2, FEV, IRF4, FOXO6, TP53, PKNOX1, CREB3, MYF6, MEF2A, EMX1, STAT1, EVX1, HOXC12, LHX2, HOXD11, FOXF2, MAFF, LEF1, POU6F2, SREBF1, NFIA, FOXG1, OLIG1, LMX1A, PROP1, GRHL1, POU5F1B, GLI2, MITF, JUND, BARX1, DBP, PHOX2A, ETV6, PAX4, FOXB1, FOXD1, IRF7, NKX6-1, NFIC, NFATC2, EBF1, TFEB, EGR4, OLIG2, ESRRB, ZNF740, NFKB2, NKX3-2, ZNF24, SPIB, HES5, HOXA5, HNF4G, MTF1, BHLHE23, SP2, RXRB, PRDM1, HSF1, ATF4, ESX1, GCM1, LHX6, ERF, ERG, SRF, ETV5, PROX1, MZF1, ZBTB18, HES7, EGR3, MYB, NHLH1, MEF2B, ETV3, ZEB1, EGR2, RREB1, NFIX, MAX, TCF4, ELK1, TEAD4, TBX2, BCL6B, MLX, SPIC, PAX1, NR2F1, MIXL1, ELK4, MEOX2, KLF13, NR3C1, POU3F4, TGIF2, TP73, SP3, ZIC3, OTX2, ELK3, FOXP2, LBX2, RORC, NFATC3, IRF8, NRL, PAX9, ZNF410, CTCFL, GATA2, FOXK1, DUX4, ONECUT1, OLIG3, MLXIPL, TFAP2B, PAX3, VAX1, GSX1, SP4, HSF2, TEAD1, POU3F3, LBX1, NKX6-2, MEIS3, GSC2, CUX1, MSC, GMEB2, ELF1, PRRX1, ETV1, SP8, KLF4, CTCF, TEAD3, HOXB3, EN1, FOXO4, PAX5, HEY2, HESX1, ELF4, IRF2, GLIS1, POU2F2, NEUROD1, TFAP2A, GCM2, USF1, CEBPE, POU4F2, ZNF143, YY2, FOXO3, GATA3, EN2, LMX1B, JUNB, GLIS2, NEUROD2, ZIC4, E2F1, TFDP1, PAX7, E2F4, HMBOX1, VSX2, ZBTB33, HOXB13, ATF7
